Paper: PMC5405752
Gene lists read by software from the paper's tables and supplementary files (Rummagene). Names were converted to human gene symbols, whatever the organism studied; row order is not kept.

Column: afw234_Supplementary_Data.docx-3-gene
Caption: [9] contributed only partly to Age2, Age2 could not be designed as follow-up (see **Supplementary Figure S1, available at Age and Ageing online**)  Click here for additional data file
Genes (23): CRYBA1, CRYGB, CRYBA4, SERPING1, CRYGD, ERCC6, CFH, WDR36, GJA8, CRYBB3, LIPC, MYOC, PITX3, CRYAA, CX3CR1, ARMS2, SIX5, EPHA2, GJA3, ABCA1, CETP, CRYGN, CRYBB2
